Paper: PMC10025769
Gene lists read by software from the paper's tables and supplementary files (Rummagene). Names were converted to human gene symbols, whatever the organism studied; row order is not kept.

Column: mmc11.xlsx-Sheet1-Table_S1
Caption: Supplementary Table S1Highly- and lowly-degradable kinases
Genes (126): CHEK2, CAMK1D, JAK3, PKN2, CASK, TLK1, DCLK1, NEK8, HIPK2, STK11, EPHA7, IKBKE, PRKD2, CLK2, AURKA, GAK, TEC, ABL1, CDK16, CDK19, PTK2B, STK33, CDK17, CAMKK2, CDK6, SRC, TTK, CLK3, BRSK2, ULK1, CAMK2D, TNIK, PKN1, ACVR1B, STK38L, DCLK2, CDK7, MASTL, RIOK1, FGFR1, DSTYK, TAOK3, CDK8, MAPK9, TNK2, TGFBR2, MAP4K1, MAPK6, GSK3A, NUAK1, PHKG2, CDK1, MARK1, CDK9, LIMK2, AAK1, ROCK2, MELK, INSR, PIK3C3, STK24, MAP3K4, EPHA2, STK17A, PRKCQ, STK17B, CDK2, SLK, RIOK3, RPS6KA1, PAK1, MINK1, ABL2, SRPK1, MAP2K1, MAP3K1, PDGFRB, MAPK8, ITK, PRP4K, TAOK1, BLK, WEE1, FYN, MAP4K2, LCK, LIMK1, RPS6KB1, NEK9, EPHB3, BRSK1, CDK4, MAPK1, MAP3K3, TYK2, MAP3K2, TGFBR1, MAP3K11, PRKD3, JAK1, CSK, IGF1R, MKNK1, ERN1, IKBKB, JAK2, EIF2AK4, STK3, CDK5, GSK3B, FER, CDK12, PTK2, NDRG1, PRKDC, RIPK1, AURKB, SIK2, MARK4, EGFR, STK39, ROCK1, STK16, MAP2K2, PRKCE, CLK4

Column: mmc14.xlsx-Likely_biased_predictions-Table_S4
Caption: Supplementary Table S4MAPD predictions, ligandability, and disease associations of human proteins
Genes (15): BRD3, AAK1, PIK3CA, IGF1R, SGK3, FES, AKT3, BRD4, LRRK2, BRD2, ALK, NTRK3, JAK2, IRAK3, MAPK13

Column: mmc15.xlsx-E2_accessibility-Table_S5
Caption: Supplementary Table S5Structural properties of Ub sites
Genes (225): GSK3B, PASK, PAK4, ZAP70, CDKL1, GRK4, NEK7, EPHB3, ACVR2B, CAMK4, TNIK, RNASEL, LMTK3, AKT1, MASTL, CAMK2B, STK38, STK26, WEE2, BMP2K, IRAK1, TLK2, OXSR1, DCLK1, TGFBR1, MERTK, MLKL, CSNK2A1, CDKL2, TTBK2, MAPKAPK2, MAP3K8, ROR1, MAPK12, MARK4, STK16, BRAF, TTK, PLK4, MAPK13, CLK2, KDR, CAMK1D, CAMK1, DYRK2, CLK4, CDK8, CSNK1G3, KSR1, RPS6KB1, AURKB, MAPK7, CAMK1G, SGK1, CHEK1, DAPK3, CSNK1G2, WNK1, CSNK2A2, MAP4K4, STK17B, SRPK2, NTRK2, CAMKK2, MKNK2, ROR2, ILK, MAP2K2, TAOK3, MAP3K7, CDC7, CSNK1G1, PRKAA2, DAPK1, STK11, CDKL3, CDK7, VRK2, CDK4, VRK1, MAP2K1, HIPK2, PIM1, FGFR2, DAPK2, AKT2, AAK1, PRKCH, MARK2, ACVR1, MAPK10, JAK3, DMPK, STK24, ROCK1, PLK2, PRKCI, AURKA, CHUK, EPHB1, STK40, CDK5, PDGFRA, STK32A, MAPK3, MKNK1, DYRK1A, PAK6, STK3, ERN1, FGFR1, CDK13, PKMYT1, CAMK2D, PAK3, CDK16, BMPR1B, TYK2, ALK, PRKACA, CSK, GRK2, CASK, MAP3K9, ULK1, ITK, STK25, DDR1, RPS6KA6, TGFBR2, STK10, PRKCQ, ABL2, ULK3, LIMK2, MARK3, PLK3, ROCK2, PHKG2, RYK, LCK, MAP2K6, AXL, MAPK14, RPS6KA5, EPHA8, MAP2K4, PRKCB, STRADA, CHEK2, MAP3K21, CDC42BPB, NTRK3, IRAK3, CSNK1A1, PAK5, SNRK, MAPK6, ACVR2A, MAPKAPK3, PKN1, WNK3, CDK6, PAK1, ROS1, SLK, PBK, CLK1, LIMK1, SRPK1, CAMK2G, CDKL5, MAP3K20, ULK2, TTBK1, RIPK1, RIPK2, CAMKK1, ABL1, EPHB2, MAPK11, PRKCA, CSNK1D, BTK, ACVRL1, EPHA7, GRK6, PTK6, PIM2, DDR2, KSR2, MAPK9, MAP3K12, RAF1, GAK, DYRK3, MAPK8, GRK5, PRP4K, HASPIN, NEK1, FGFR4, MELK, MAP2K7, CDK9, HCK, MYLK4, PDPK1, WEE1, SRC, CDK1, TNK2, IRAK4, BMPR2, EPHA5, CDK2, MAP4K3, CLK3, TNNI3K, CSNK1E, MAP3K14, PKN2, CDK12, ULK4, EPHA3
